Paper: PMC10940018 (part 5 of 8)
Gene lists read by software from the paper's tables and supplementary files (Rummagene). Names were converted to human gene symbols, whatever the organism studied; row order is not kept.

Column: mmc2.xlsx-Table_S5-Unnamed_39
Genes (2326): A1CF AAGAB ABCB5 ABCB8 ABCB9 ABHD11 ABL2 ABO ABTB1 ABTB3 ACACB ACOD1 ACOT4 ACOXL ACSBG1 ACSF3 ACSS1 ACVR2A ACY3 ADAD2 ADAM20 ADAMTS1 ADAMTS14 ADAMTS15 ADAMTS6 ADAMTSL3 ADAMTSL4 ADGB ADGRF1 ADGRV1 ADH4 ADH6 ADIPOQ ADIRF ADISSP ADPRHL1 ADRA1A ADRA1B ADRA2C ADRB2 AEBP1 AGER AGO4 AGTRAP AHDC1 AIG1 AIP AK4 AK6 AKAIN1 AKAP10 AKAP19 AKIP1 AKT1S1 AKT2 ALB ALDH3B1 ALDH4A1 ALG10 ALK ALKBH6 ALKBH7 ALOX12 ALPK1 ALPP AMBRA1 AMDHD1 AMER3 AMOTL2 ANAPC13 ANAPC16 ANGEL2 ANGPTL1 ANGPTL3 ANKDD1A ANKRD11 ANKRD13C ANKRD24 ANKRD30A ANKRD33 ANKRD52 ANKRD54 ANKRD65 ANKS3 ANKS4B ANKZF1 ANP32B ANTXR2 ANXA2R AOC3 AP1AR AP1B1 AP1M2 AP3M2 AP3S1 AP5B1 APBA3 APCDD1L APCS APH1A API5 APMAP APOA1 APOBEC3C APOH APOL2 APOL4 APOL6 APOM APOOL APTX ARF6 ARHGAP11A-SCG5 ARHGAP24 ARHGAP28 ARHGAP6 ARHGEF10L ARHGEF17 ARHGEF25 ARHGEF37 ARID1B ARID4A ARMC10 ARPC4 ARPP21 ARRDC4 ARSA ARSD AS3MT ASAH2 ASB14 ASB4 ASCL2 ASCL3 ASIC2 ASMT ASNSD1 ATAD3B ATF3 ATF5 ATF7IP ATG10 ATG2A ATG4B ATG9A ATP11C ATP2C2 ATP5F1A ATP5F1C ATP5MGL ATP5PB ATP5PF ATP6V0A4 ATP6V1D ATP8B1 ATP8B2 ATP8B4 ATXN3 AURKA AVP AVPR1A AXIN2 B3GNT5 B4GALNT1 B4GALT1 BAG1 BAIAP2L1 BANP BARD1 BATF BBS4 BCAT1 BCKDK BCL11B BCL2L14 BCL2L15 BCL3 BDKRB2 BDNF BEND7 BEX4 BEX5 BGN BHLHE22 BIRC3 BLACAT1 BLNK BLOC1S4 BLVRA BMP10 BMP15 BNC1 BORCS7 BPIFA2 BPIFA3 BPIFB2 BPY2 BPY2B BPY2C BRD4 BRD7 BRD9 BRICD5 BSDC1 BSND BTLA BTN2A2 BTNL9 BUD13 BZW1 C10orf71 C11orf21 C11orf96 C12orf60 C16orf46 C16orf78 C1GALT1C1 C1QA C1QC C1QTNF12 C1QTNF4 C1QTNF9 C1orf105 C1orf115 C1orf116 C1orf226 C1orf54 C1orf56 C1orf74 C20orf96 C2CD2L C2CD4C C2orf72 C3orf49 C4orf17 C5orf58 C6 C6orf120 C8orf34 C8orf88 C9orf152 C9orf72 CA10 CA11 CA5B CACNA1A CACNA2D3 CALB1 CALCA CALD1 CALR CALU CAMK2N2 CAPN8 CAPSL CAPZA1 CARD11 CARD6 CARM1 CARNMT1 CARTPT CASKIN1 CASP14 CASP2 CASP5 CASP6 CASP7 CASP8AP2 CASQ2 CAV1 CAV2 CAVIN1 CBARP CBLIF CBR4 CCDC102A CCDC117 CCDC120 CCDC148 CCDC159 CCDC163 CCDC180 CCDC182 CCDC197 CCDC198 CCDC25 CCDC28A CCDC42 CCDC73 CCDC74A CCDC87 CCDC88C CCDC92B CCDC97 CCER1 CCL19 CCL26 CCL28 CCL5 CCL8 CCN2 CCNB3 CCND2 CCNI2 CCNQ CCT8 CCZ1 CD163L1 CD177 CD1A CD226 CD24 CD28 CD48 CD82 CD84 CDC25B CDC25C CDC42EP4 CDCA2 CDCA5 CDH17 CDH24 CDHR3 CDIN1 CDK10 CDK16 CDK3 CDK5R1 CDK5RAP3 CDKL1 CDKN1C CDO1 CEBPB CEBPD CELF3 CELSR1 CEMIP2 CEMP1 CENPH CENPU CEP15 CEP152 CEP164 CEP250 CEP295 CEP55 CEP97 CES3 CFAP100 CFAP157 CFAP184 CFAP20DC CFAP221 CFAP263 CFAP276 CFAP300 CFAP410 CFAP418 CFAP69 CFAP73 CFAP91 CFAP96 CGAS CHAC1 CHD1L CHD4 CHERP CHI3L1 CHI3L2 CHIC2 CHID1 CHMP4C CHRNA6 CHRNB1 CHRNB3 CHRNE CHST14 CHST5 CHURC1 CIAO2A CIB4 CIC CILP CIMIP2B CIMIP2C CIMIP6 CISD1 CKAP2L CLASRP CLCC1 CLCN5 CLCN7 CLDN17 CLDN22 CLDN5 CLEC11A CLEC12B CLEC3A CLEC4M CLEC5A CLIC2 CLIC5 CLIC6 CLK2 CLK4 CLMB CLNK CLPB CLPX CLSTN2 CMIP CMKLR2 CMSS1 CMTM3 CMTM6 CMTM7 CNIH2 CNN2 CNN3 COCH COG4 COG8 COL4A4 COL4A6 COL6A1 COMMD1 COMMD3 COMMD5 COMMD6 COMT COP1 COPS2 COPS4 COPS5 COPS7B CORIN COX19 COX4I2 COX5A COX7A1 COX7B CPLX2 CPN1 CPNE5 CPNE6 CPNE7 CPSF2 CPT1B CR1L CRBN CREBZF CRHR1 CRLF3 CRYBG2 CRYM CSAG3 CSF2RB CSK CSNK1E CSNK1G2 CSPP1 CSRNP1 CST5 CST9 CTPS1 CTTNBP2NL CTU2 CTXN1 CTXND1 CUL4B CWC27 CWF19L2 CXCL14 CXCL2 CXCL8 CXCL9 CXCR4 CXXC4 CXorf38 CYBC1 CYGB CYP1B1 CYP24A1 CYP26B1 CYP2B6 CYP2D7 CYP2F1 CYP3A4 CYP4F2 CYP4Z1 D2HGDH DACH2 DAGLA DAPL1 DAPP1 DAZAP1 DAZL DBN1 DBR1 DCAF12L1 DCAF15 DCAKD DCANP1 DCBLD1 DCT DCUN1D3 DDAH2 DDIT4 DDIT4L DDR1 DDRGK1 DDX3X DDX49 DDX53 DEFA3 DEFA4 DEFB103A DEFB103B DEFB119 DEFB121 DEFB127 DEGS2 DENND10 DENND2C DENND4B DEPDC1 DERA DERL2 DERL3 DERPC DESI2 DGAT1 DHFR2 DHRS4L2 DHRS9 DHX34 DIAPH3 DIDO1 DIO2 DIPK1C DISP2 DLG3 DLL3 DLX4 DMAC1 DMAC2L DMWD DNAAF1 DNAAF4 DNAH10 DNAH14 DNAJC14 DNAJC22 DNAJC24 DNAJC7 DNAL1 DOC2A DOK3 DOK6 DOLPP1 DPEP2NB DPM2 DPP8 DQX1 DR1 DRC11 DRC8 DSCC1 DTWD1 DTWD2 DTX2 DUOXA1 DUSP1 DUSP15 DUSP18 DUSP4 DUSP8 DVL1 DYNC1I1 DYNLT2 E2F1 EBF1 EBI3 EBNA1BP2 EBP ECE1 ECHDC3 ECM2 ECRG4 ECSCR ECT2 EDC3 EDF1 EEF1AKMT1 EEF1D EFHC2 EFR3B EGR4 EHBP1 EHMT2 EIF1AD EIF2S3B EIF4E EIF4EBP3 ELAPOR1 ELF4 ELFN2 ELL ELOA ELOA2 ELOC ELOVL6 ELP5 EMB EMC7 EMD EME1 EML2 EML5 EML6 ENHO ENKUR ENPP7 ENTPD4 ENTPD7 EPHA5 EPN1 EPSTI1 ERAP1 ERAP2 ERBB2 ERCC6 ERI1 ERICH4 ERLIN2 ERP27 ESCO2 ESD ESF1 ETFDH ETFRF1 ETNPPL EVC EXOC5 EXOSC3 EXOSC7 EYA3 F11 F2R F7 FA2H FAAP100 FAAP24 FABP7 FADS3 FAM110B FAM117A FAM120AOS FAM120C FAM133A FAM133B FAM161B FAM162A FAM174C FAM178B FAM194C FAM209B FAM20A FAM217A FAM220A FAM222A FAM236A FAM236B FAM24A FAM47B FAM78A FAM78B FAM89A FANCB FANCD2OS FANCI FANCM FASTK FBLN7 FBP2 FBXL17 FBXL19 FBXO10 FBXO27 FBXO5 FBXW9 FCMR FCN3 FCRL2 FCRLA FCSK FEZF2 FGD2 FGF10 FGF13 FGF4 FGFBP3 FH FHIP2B FHL5 FIGN FILIP1 FIMP1 FIZ1 FKBP1A FKBP1B FKBP7 FLCN FLI1 FLT3LG FLYWCH1 FMO3 FOLR1 FOS FOSL2 FOXC1 FOXH1 FOXN4 FOXO6 FPGT FPGT-TNNI3K FPR3 FRA10AC1 FREM1 FREY1 FRK FRMD4A FRZB FSCB FSHB FSTL5 FUNDC1 FUT7 FXN FXR1 FXR2 FXYD1 G2E3 G3BP1 GABRD GAGE1 GAK GAL3ST3 GALM GALNT1 GALNT14 GALNT15 GALNT8 GAS2L1 GASK1A GAST GBP1 GBP3 GCA GCG GCNT2 GDF3 GEN1 GGH GH2 GHRL GHSR GID4 GIGYF1 GIMAP1 GIMAP7 GIP GIPC3 GJB6 GK GLDN GLE1 GLI2 GLIPR1L1 GLIS1 GLIS2 GLMP GLRB GLRX2 GLS GLUD1 GMCL2 GMEB1 GMIP GMNN GMPPB GNA13 GNB1L GNB2 GNLY GNPNAT1 GOLGA6D GORAB GP6 GPC3 GPD2 GPR15 GPR155 GPR160 GPR173 GPR174 GPR180 GPR183 GPR35 GPR45 GPR68 GPR82 GPR88 GPT2 GPX2 GPX5 GRAMD1C GRAP GRIA1 GRID1 GRIN2B GRK5 GRM2 GRN GRPEL2 GSDMB GSKIP GSPT1 GSTM5 GSTO1 GSTT4 GSTZ1 GTF2E1 GTF2I GTF3A GTF3C1 GTPBP4 GUCA1C GUCY2C GUCY2D H1-1 H1-3 H1-7 H2AZ1 H3-3B HACD1 HAPLN1 HAS3 HAUS7 HBA1 HBA2 HBB HBD HBE1 HBG2 HDHD2 HELQ HEMGN HEXD HIBADH HIGD1A HIGD2A HILPDA HINT1 HIPK2 HIVEP1 HIVEP3 HJV HK2 HLA-A HLA-B HLA-DMB HLA-DOB HLA-E HLA-F HLA-G HMHB1 HNF1A HNMT HNRNPLL HOPX HORMAD2 HOXA11 HPCAL4 HPR HPS4 HPSE2 HSD11B1L HSD17B14 HSF1 HSFX4 HSPA13 HSPB3 HTATSF1 HTD2 HTR2C HYCC1 HYLS1 IAPP IBA57 ICAM2 ICE2 ICMT ICOSLG ID4 IFFO2 IFIT1 IFIT2 IFIT3 IFIT5 IFITM10 IFNA1 IFNA14 IFNA17 IFNLR1 IFT22 IFT25 IFT70A IGFBP5 IGFL2 IGFLR1 IGFN1 IGSF5 IGSF9B IKBKE IKZF4 IKZF5 IL12RB1 IL17F IL17RA IL17RC IL1RAPL2 IL1RN IL2 IL20 IL21R IL22RA2 IL24 IL37 ILF3 ILKAP IMMP1L IMMP2L IMPG2 ING5 INO80C INO80E INPP5J INPPL1 INSIG2 INSL3 INTS11 IQCF2 IQCF5 IQGAP3 IQSEC2 IRF4 IRF6 IRGQ ISG15 ISL1 ISY1 ISY1-RAB43 ITGA2 ITGA7 ITGA8 ITGB1BP1 ITGB2 ITGB7 ITPRIP ITPRIPL2 IVD JADE3 JAK1 JAZF1 JDP2 JMJD1C JMJD7-PLA2G4B JPH2 JUN JUNB KANK1 KANK2 KAT6B KATNBL1 KATNIP KCNA7 KCNB2 KCNC1 KCNE1 KCNG1 KCNJ15 KCNJ6 KCNK16 KCNK17 KCNMB1 KCNMB2 KCNRG KCNU1 KCTD12 KCTD19 KCTD7 KDELR1 KDELR2 KDM4B KDM7A KHDC3L KHSRP KIAA0040 KIFC1 KIFC2 KIT KLC2 KLF15 KLF17 KLHL31 KLHL36 KLK14 KLK8 KLK9 KLRB1 KLRC1 KLRD1 KMT5A KNDC1 KNL1 KRI1 KRR1 KRT25 KRT74 KRT75 KRT80 KRT81 KRT84 KRTAP4-7 KRTAP9-3 KRTAP9-8 KY KYAT1 L3MBTL2 LAMA4 LAMA5 LAMTOR5 LAP3 LAPTM4B LARGE2 LARP4 LARP7 LAX1 LCA5L LCMT1 LCOR LDB3 LDLRAD2 LEAP2 LEF1 LEMD1 LENG1 LENG8 LENG9 LEPROT LFNG LGALS12 LGALS14 LGALS3 LGALS3BP LGR6 LHX2 LIG1 LIG3 LIMA1 LIN52 LINS1 LIPH LIPT1 LMAN1L LMLN LMO2 LOC100533997 LOC100996750 LOC102723475 LOC728743 LOXHD1 LOXL4 LPAR4 LPL LRAT LRATD2 LRCH4 LRFN1 LRG1 LRIT1 LRP12 LRR1 LRRC14B LRRC27 LRRC32 LRRC75B LRSAM1 LRTM1 LSMEM1 LTA LTF LTV1 LUM LY6G6C LYLDT1 LYPD5 LYPD6B LYPLA2 LYRM1 LYRM2 LYRM9 LYSMD1 LYZL4 MAB21L4 MACF1 MACO1 MAFF MAFK MAGEB16 MAGEC2 MAJIN MALSU1 MAOA MAP2K7 MAP3K7CL MAP4K1 MAPDA MAPKBP1 MARCHF1 MARCHF8 MARCKS MARVELD1 MARVELD2 MARVELD3 MASP1 MATCAP1 MATN3 MBNL3 MCAM MCAT MCOLN3 MCRIP1 MCU MCUB MDH1 MDH1B MEAF6 MECOM MECR MED18 MED20 MED24 MED25 MED30 MED8 MEFV MEIG1 MEIOB MEIOC MELK METAP1D METRN METRNL METTL14 METTL16 METTL5 MFAP5 MFHAS1 MFNG MFSD11 MFSD8 MGAT5B MGP MGRN1 MICALL2 MICB MICOS10 MID1IP1 MIF4GD MINDY4B MINK1 MIPOL1 MISFA MIX23 MKNK2 MLANA MLST8 MLXIP MMADHC MMD MMP17 MMP26 MMUT MOB1B MOB2 MON1A MORN2 MORN5 MOV10L1 MPEG1 MRC2 MRLN MRPL1 MRPL15 MRPL44 MRPL46 MRPL52 MRPS10 MRPS12 MRPS33 MRPS9 MRTFA MS4A14 MS4A4A MSH4 MSH6 MSI2 MSTO1 MSX1 MTFP1 MTFR1L MTHFS MTX3 MUC1 MUC17 MUC3A MUC6 MX2 MXD4 MYBBP1A MYBPH MYBPHL MYH8 MYL12B MYL2 MYLK3 MYO1F MYOT MYPN MYZAP MZF1 MZT1 N4BP2 NAA20 NAA60 NAB1 NACC2 NADK2 NAIF1 NAPEPLD NAPRT NARF NAT2 NBEAL2 NBPF1 NCALD NCBP2AS2 NCOA2 NDUFA1 NDUFA12 NDUFA5 NDUFA6 NDUFAB1 NDUFAF1 NDUFAF7 NDUFAF8 NDUFB1 NDUFB3 NDUFB5 NDUFB6 NDUFB9 NDUFS4 NECAB3 NEDD4 NEIL3 NEK9 NELFA NELFB NET1 NEURL1B NEUROD1 NEUROG1 NFATC4 NFIA NFIB NFKB1 NFKBIB NFXL1 NFYB NHLH2 NHSL1 NIBAN1 NIBAN2 NIBAN3 NIF3L1 NIPAL4 NIPSNAP3A NKAPL NLRC4 NLRP3 NLRP4 NMUR2 NOG NOL3 NOTCH3 NPC1L1 NPDC1 NPFFR1 NPHP1 NPM2 NR2E1 NR2F2 NR4A2 NRBF2 NRIP3 NRL NRN1 NSMCE4A NT5C1A NTNG1 NTNG2 NTS NTSR2 NUDT1 NUDT12 NUDT16L1 NUDT22 NUDT5 NUDT9 NUF2 NUFIP1 NUFIP2 NUP188 NUP37 NUP43 NUTM2F NXF3 ODAD2 ODAPH ODF1 OLR1 OMG OPALIN OPRL1 OPTC OR10H4 OR10J1 OR1A2 OR1D5 OR2A7 OR2B3 OR2B6 OR51B2 OR51B4 OR52A1 OR7A10 OR7C2 ORC4 ORMDL2 OSBPL7 OSGIN2 OTUB2 OTULIN OVCH1 P2RX2 P2RY1 P2RY10 P3R3URF P4HA1 PABPC1 PABPC3 PACS2 PAGR1 PALLD PALM2AKAP2 PAQR7 PARD3 PARP10 PARP11 PARP14 PATE2 PATL2 PAX1 PAX7 PBX4 PBXIP1 PCDH20 PCDHB13 PCDHB8 PCGF3 PCLAF PCP4 PCSK1 PCSK7 PDCD2L PDCD6 PDCD7 PDE10A PDE4C PDGFRB PDHB PDIA4 PDK3 PDLIM2 PDXP PDZD7 PDZD9 PEBP4 PECAM1 PELI1 PENK PET100 PET117 PFKFB1 PGA4 PGA5 PGBD3 PGLS PGLYRP4 PGPEP1 PHACTR2 PHACTR3 PHAX PHF1 PHF19 PHF3 PHF7 PHKG1 PHLDA3 PHPT1 PHTF2 PIAS2 PID1 PIK3AP1 PIK3R2 PIP5K1B PITPNM1 PITPNM2 PKD1L2 PKP1 PLA1A PLA2G12B PLA2G15 PLA2G2A PLA2G2C PLA2G4B PLAAT4 PLAC9 PLAGL2 PLAU PLCD4 PLCH1 PLCL2 PLEKHA8 PLEKHF1 PLEKHF2 PLEKHG3 PLEKHG4 PLEKHM1 PLEKHM3 PLG PLIN5 PLK2 PLPP5 PLPPR1 PLSCR4 PM20D1 PNCK PNLIPRP1 PNMA6F PNMA8B PNO1 PNPLA7 POC1A POC5 PODNL1 POF1B POLA2 POLR1F POLR1G POLR2B POLR2M POLR3F POLR3GL POMT2 PON2 POP1 POSTN POU2AF1 POU3F2 POU5F1B POU6F1 PPDPFL PPEF2 PPFIA3 PPFIBP1 PPIC PPID PPM1E PPM1H PPM1J PPM1M PPM1N PPP1R14A PPP1R1B PPP1R36 PPP1R8 PPP2R2B PPP2R3B PPP2R3C PPP2R5C PPP4R3A PPP6R2 PPRC1 PRAMEF11 PRAMEF13 PRAMEF14 PRAMEF15 PRAMEF27 PRCP PRDM1 PRDM5 PRDX3 PRDX5 PRELID3B PRF1 PRICKLE1 PRL PRLHR PRM1 PRMT2 PRND PROCA1 PROK1 PROKR2 PROM2 PROS1 PROSER2 PRPS1 PRPS2 PRR13 PRR16 PRR18 PRR29 PRR32 PRRT1 PRSS12 PRSS23 PRUNE1 PSD4 PSG11 PSG6 PSMA3 PSMA6 PSMB1 PSMB5 PSMC2 PSMD1 PSMD14 PSMD6 PSMD9 PSMG2 PSPH PTCD1 PTDSS2 PTER PTGES PTGES3 PTGR1 PTGS1 PTH1R PTK7 PTN PTPN21 PTPN9 PTPRK PTPRU PTRH1 PTS PUSL1 PVALB PVR PYCARD PYY QNG1 QPCT QRICH2 RAB11FIP1 RAB12 RAB13 RAB27B RAB32 RAB34 RAB38 RAD18 RAD54L RAD54L2 RAD9A RAD9B RAE1 RALGPS2 RAP1GDS1 RAP2B RAPGEF3 RARA RASAL1 RASIP1 RASSF3 RASSF5 RASSF9 RBBP4 RBIS RBL1 RBM14 RBM25 RBM48 RBM4B RBMS1 RBMY1F RBMY1J RBP5 RBSN RCL1 RDH12 REEP1 REEP4 REG1A REG1B REG4 RFC2 RFESD RFLNA RFTN1 RFX4 RGS10 RGS4 RGS8 RHBDD2 RHD RHEX RHOB RHOBTB3 RHOF RHOT2 RHOV RIBC2 RIC8B RILPL2 RIMKLA RIMKLB RING1 RIPK3 RIPOR2 RIT2 RLIM RNASEH1 RNASEH2B RNF133 RNF135 RNF138 RNF139 RNF144B RNF168 RNF181 RNF186 RNF212B RNF26 RNF39 ROBO4 ROMO1 ROPN1 ROPN1B ROPN1L RORA RPAIN RPGRIP1 RPH3AL RPL10A RPL11 RPL15 RPL22L1 RPL23 RPL36 RPP14 RPRD2 RPRM RPS3A RPS6KA2 RPS8 RPTOR RRS1 RS1 RSBN1 RSKR RSPH3 RSPO1 RSPO3 RSU1 RTBDN RTF1 RTN4RL1 RUNDC3B S100A13 S100A8 S100P SAAL1 SAFB SAFB2 SAG SAMD13 SAMD15 SAMD9L SAMSN1 SAV1 SAXO1 SBF1 SBSN SBSPON SCAF11 SCAND1 SCG2 SCG5 SCGB2B2 SCGB3A2 SCGN SCIN SCML2 SCN10A SCN7A SCRG1 SDAD1 SDF2L1 SDHD SDK2 SDR16C5 SEC14L2 SEC14L3 SEC61G SEH1L SEL1L2 SEMA4C SEPHS1 SEPTIN5 SERF2 SERPINA2 SERPINA7 SERPIND1 SERTAD1 SESN3 SFMBT1 SFRP1 SFRP2 SFRP4 SFT2D2 SFTA2 SFTPD SFXN1 SFXN2 SFXN3 SGO2 SGSM3 SH2D6 SH3PXD2B SH3TC1 SHBG SHC2 SHD SHH SHISA3 SHISA6 SHOC2 SHROOM1 SIDT2 SIGLEC15 SIKE1 SIL1 SIRPD SLA2 SLAMF1 SLAMF7 SLC10A2 SLC11A1 SLC12A7 SLC12A8 SLC13A2 SLC13A4 SLC16A5 SLC1A1 SLC1A7 SLC22A16 SLC22A9 SLC24A3 SLC25A19 SLC25A2 SLC25A20 SLC25A29 SLC25A30 SLC26A2 SLC26A7 SLC29A4 SLC2A9 SLC30A3 SLC30A6 SLC34A2 SLC35D4 SLC35F4 SLC35F6 SLC37A2 SLC3A1 SLC41A1 SLC45A1 SLC46A1 SLC50A1 SLC5A10 SLC5A8 SLC60A2 SLC66A1 SLC67A1 SLC7A2 SLC7A3 SLC7A4 SLC7A6 SLC7A6OS SLC8B1 SLC9A8 SLCO4A1 SLFN13 SLITRK5 SLN SMARCAD1 SMARCB1 SMARCD2 SMC5 SMIM15 SMIM22 SMIM26 SMIM29 SMIM30 SMPD3 SMR3A SMTNL1 SMUG1 SNAPC4 SNAPC5 SNCG SNRK SNRNP35 SNRNP48 SNRPA1 SNRPC SNRPD3 SNRPE SNUPN SNX33 SOCS3 SOCS7 SOD3 SOSTDC1 SOX15 SOX17 SOX18 SOX6 SP1 SPAG11A SPATA12 SPATA16 SPATA17 SPATA24 SPATA2L SPATA31F1 SPATA33 SPATA4 SPATC1 SPDEF SPEF2 SPHKAP SPIDR SPINK4 SPINK5 SPINK7 SPN SPNS3 SPP2 SPRR2A SPRR2G SPRY3 SPRYD3 SPTBN4 SPX SRA1 SRBD1 SRC SRGAP2B SRGAP2C SRGN SRRM2 SRRT SRSF1 SS18 SSH2 ST20-MTHFS ST3GAL3 STAC3 STAP1 STARD8 STAT1 STAT4 STAT6 STEAP1B STEAP3 STIP1 STK11 STK35 STK36 STK4 STRIT1 STRN3 STUM STX19 STX4 STYX SUCLG1 SUCLG2 SUGT1 SULF2 SULT1A2 SWT1 SYCE1 SYCE3 SYNC SYNGAP1 SYNPO2L SYS1 SYT12 SYT6 SYTL2 SYTL5 TAAR8 TACR3 TAF1 TAF11 TAF13 TAF15 TAF1C TAF2 TAF6L TAF7 TAF7L TAF8 TAGAP TAGLN TANGO2 TAP1 TAS2R7 TAS2R8 TASL TAT TATDN3 TBCCD1 TBX22 TBX5 TBXA2R TCEA3 TCEAL2 TCEAL4 TCF21 TCOF1 TCTN2 TDP1 TDRD10 TDRD9 TEAD1 TECTA TELO2 TENT4B TEP1 TEPSIN TESC TET3 TEX36 TEX38 TEX47 TEX51 TFDP2 TFDP3 TFE3 TFF1 TGFB2 TGFBR3 TGIF2LY THAP5 THEM4 THOC7 THRSP TIFA TIGIT TIMM17A TIMM29 TIMM44 TINAGL1 TKTL2 TLCD1 TLK2 TLR3 TLR4 TM2D2 TM4SF1 TM4SF18 TMCC3 TMCO2 TMCO4 TMED5 TMEM106C TMEM107 TMEM11 TMEM120B TMEM125 TMEM126A TMEM128 TMEM129 TMEM132B TMEM14B TMEM150C TMEM156 TMEM161A TMEM170A TMEM177 TMEM18 TMEM182 TMEM184A TMEM209 TMEM218 TMEM225 TMEM225B TMEM229B TMEM230 TMEM273 TMEM35A TMEM37 TMEM38B TMEM45A TMEM45B TMEM53 TMEM63C TMEM65 TMEM70 TMEM71 TMEM74 TMEM74B TMEM79 TMEM88 TMEM8B TMEM92 TMIGD2 TMX4 TNFRSF10D TNFRSF19 TNFRSF1B TNFRSF25 TNFSF11 TNFSF13B TNFSF9 TNIP3 TNKS2 TNNI3K TNPO1 TNS2 TOMM22 TOMM70 TOR4A TP53INP1 TP53INP2 TPCN2 TPM4 TPPP2 TPRN TPST2 TPTEP2-CSNK1E TRAF3IP3 TRAF7 TRANK1 TRAPPC14 TRAPPC4 TRARG1 TREML2 TRIB1 TRIL TRIM11 TRIM31 TRIM35 TRIM38 TRIM4 TRIM41 TRIM42 TRIM54 TRIM61 TRIM67 TRIM8 TRMT10A TRMT1L TRMT61A TRNT1 TROAP TRPC5OS TRPC7 TSEN34 TSEN54 TSPAN18 TSPAN4 TSPAN9 TSR1 TSR3 TSSC4 TSSK2 TSSK3 TSTD1 TTBK1 TTC22 TTC33 TTC5 TTC9B TTLL12 TTLL2 TTN TTR TUBB1 TUBD1 TXLNA TXN TXNDC2 TXNDC9 TYMS TYW2 TYW5 UBASH3A UBASH3B UBE2G2 UBE2J2 UBN1 UBTD2 UBXN2A UCK1 UEVLD UGT2B15 UHRF1 ULBP3 ULK3 UMAD1 UNC93B1 UNG UPP2 UQCC3 UQCR10 USP5 USP6 VANGL2 VAT1 VBP1 VCAM1 VCAN VCX2 VEPH1 VGLL3 VGLL4 VIM VMA12 VPS16 VPS33A VPS35 VPS37C VSIG10 VSTM2L VWA5A VWA5B2 VWA7 VWC2 WDHD1 WDPCP WDR5 WDR55 WDR5B WDR77 WDR86 WDR89 WFIKKN2 WFS1 WIF1 WIPF3 WNK3 WNT16 WNT5A WNT8A XAF1 XKRX XPO7 XRCC2 XRN1 XTBD1 XXYLT1 YBX3 YIPF2 YJU2B YRDC ZACN ZBED2 ZBED6 ZBTB14 ZBTB20 ZBTB46 ZBTB7A ZBTB7B ZC2HC1C ZC3H14 ZC3H18 ZDBF2 ZDHHC14 ZDHHC4 ZDHHC8 ZFAND3 ZFAT ZFHX2 ZFHX4 ZFP30 ZFP57 ZFP82 ZFR2 ZFY ZFYVE19 ZGLP1 ZHX3 ZIC3 ZKSCAN3 ZKSCAN5 ZKSCAN7 ZMIZ2 ZMYND10 ZNF124 ZNF142 ZNF155 ZNF174 ZNF197 ZNF205 ZNF221 ZNF232 ZNF236 ZNF268 ZNF280A ZNF284 ZNF311 ZNF320 ZNF33A ZNF34 ZNF37A ZNF385C ZNF408 ZNF410 ZNF414 ZNF417 ZNF423 ZNF425 ZNF43 ZNF44 ZNF444 ZNF446 ZNF461 ZNF492 ZNF511 ZNF527 ZNF528 ZNF546 ZNF552 ZNF554 ZNF555 ZNF557 ZNF564 ZNF570 ZNF600 ZNF605 ZNF609 ZNF611 ZNF622 ZNF629 ZNF630 ZNF639 ZNF652 ZNF660-ZNF197 ZNF664-RFLNA ZNF668 ZNF672 ZNF674 ZNF678 ZNF681 ZNF687 ZNF692 ZNF696 ZNF697 ZNF701 ZNF727 ZNF736 ZNF740 ZNF747 ZNF765 ZNF777 ZNF780B ZNF793 ZNF799 ZNF80 ZNF81 ZNF814 ZNF823 ZNF830 ZNF835 ZNF850 ZNF883 ZNF91 ZNRF1 ZP2 ZP4 ZSCAN12 ZSCAN25 ZSCAN30 ZSCAN31 ZYG11A
